Paper: PMC7526404
Gene lists read by software from the paper's tables and supplementary files (Rummagene). Names were converted to human gene symbols, whatever the organism studied; row order is not kept.

Column: 40246_2020_285_MOESM4_ESM.docx-0-Gene_Name
Caption: the development of type II diabetes mellitus in both modules are GNAS, PRKACB, PRKCE, MAP**4**  Additional file 4. Functions of the enriched genes for the development of hyperinsulinemia; and Neurodegeneration
Genes (5): PRKCE, BDNF, PRKACB, MAP4K4, PEA15

Column: 40246_2020_285_MOESM3_ESM.docx-0-AAAS
Caption: ChIP-seq experiment in the cell line GM12878 from the ENCODE database [2**3**]  Additional file 3. Partial list of 160 targets from a total of 10108 targets of the host gene ATF2
Genes (17): ABCA3, ABCA1, ABCB5, AAK1, ABCB4, ABCA13, ABCA5, ABCB11, AAGAB, AATF, AACS, ABCB1, AADAT, LMTK1, ABCA4, ABCA12, ABCA6

Column: 40246_2020_285_MOESM3_ESM.docx-0-ABCB9
Caption: ChIP-seq experiment in the cell line GM12878 from the ENCODE database [2**3**]  Additional file 3. Partial list of 160 targets from a total of 10108 targets of the host gene ATF2
Genes (19): ABHD11, ABI1, ABRACL, ABCC5, ABCC11, ABCC12, ABR, ABCD2, ABCG1, ABCF2, ABRA, ABHD12, ABHD16A, ABI3, ABHD2, ABHD5, ABCC1, ABLIM1, ABCC4

Column: 40246_2020_285_MOESM3_ESM.docx-0-ABT1
Caption: ChIP-seq experiment in the cell line GM12878 from the ENCODE database [2**3**]  Additional file 3. Partial list of 160 targets from a total of 10108 targets of the host gene ATF2
Genes (19): ACP2, ACOXL, SDHAF3, ACP1, ABTB2, ACD, ACBD4, ACO2, ACOT7, ACOX3, ACAD8, ACACA, ACADSB, ACOT11, ACO1, ACAD9, ACER2, ACBD5, ACOT9

Column: 40246_2020_285_MOESM3_ESM.docx-0-ACPP
Caption: ChIP-seq experiment in the cell line GM12878 from the ENCODE database [2**3**]  Additional file 3. Partial list of 160 targets from a total of 10108 targets of the host gene ATF2
Genes (19): ACSF3, ACSL3, ACTR6, ACTR1B, ACSL6, ACTG1, ACTR2, ACSL5, ACSL1, ACSBG1, ACSS1, ACP4, ACTA2, ACSL4, ACTB, ACTR3, ACTN4, ACSM5, ACSS2

Column: 40246_2020_285_MOESM3_ESM.docx-0-ACTRT3
Caption: ChIP-seq experiment in the cell line GM12878 from the ENCODE database [2**3**]  Additional file 3. Partial list of 160 targets from a total of 10108 targets of the host gene ATF2
Genes (19): ADAM23, ACY3, ADAM32, ADAM22, ACVR2A, ADAM8, ADAM19, ADAMDEC1, ACVR1B, ADAMTS13, ADAM28, ADAM17, ADAMTS14, ADAMTS12, ADA, ACYP2, ADAM2, ACVR1, ADAM21

Column: 40246_2020_285_MOESM3_ESM.docx-0-ADAMTS16
Caption: ChIP-seq experiment in the cell line GM12878 from the ENCODE database [2**3**]  Additional file 3. Partial list of 160 targets from a total of 10108 targets of the host gene ATF2
Genes (18): ADAMTS18, ADAMTS7, ADAMTS4, ADAMTS17, ADAR, COQ8A, ADCK2, ADARB2, ADCK1, ADCY1, ADAT1, ADAMTS6, ADAP2, ADCY10, ADAMTS20, ADAMTSL3, ADARB1, ADAMTSL1

Column: 40246_2020_285_MOESM3_ESM.docx-0-ADCY2
Caption: ChIP-seq experiment in the cell line GM12878 from the ENCODE database [2**3**]  Additional file 3. Partial list of 160 targets from a total of 10108 targets of the host gene ATF2
Genes (19): ADPRS, ADORA3, ADNP, GRK3, ADORA2B, ADPRH, ADRB1, ADH7, ADRB2, ADD1, GRK2, ADNP2, ADCY7, ADK, ADD3, ADO, ADH5, ADCY9, ADCY3

Column: 40246_2020_285_MOESM3_ESM.docx-0-ADRM1
Caption: ChIP-seq experiment in the cell line GM12878 from the ENCODE database [2**3**]  Additional file 3. Partial list of 160 targets from a total of 10108 targets of the host gene ATF2
Genes (14): AFF3, AFF1, AFTPH, AFAP1, ADSS2, AFM, AFF2, AGA, AGAP1, AEBP2, ADTRP, AGBL3, AFAP1L2, ADSL
